Paper: PMC3183387
Gene lists read by software from the paper's tables and supplementary files (Rummagene). Names were converted to human gene symbols, whatever the organism studied; row order is not kept.

Column: v1.xml-Table_1-Unnamed_0
Genes (5): C5 C3 C6 C4A C2
